Gene lists read by software from the paper's tables and supplementary files (Rummagene). Names were converted to human gene symbols, whatever the organism studied; row order is not kept.

Genes (50): ABCE1 ALKBH2 ALOX12B ATP6V1C1 ATP6V1C2 BRCA1 BRIP1 CCNB1 CCND1 CDK5RAP1 CDO1 COL7A1 CYP26B1 CYP27B1 CYP4B1 DNA2 DOHH FANCA FANCB FANCE FANCG FANCI FANCM FXN GLRX3 HMBS HYAL2 KIF23 MMP1 NTHL1 P4HA3 PALB2 PLOD1 PLOD3 POLA1 POLD1 PPAT PPEF1 PRIM2 PUS1 RAD51 REP15 RFWD3 RTEL1 SCARA5 SLC11A1 TMPRSS6 UBE2T XRCC2 YARS2
Column: 12885_2023_Article_11569.nxml--Symbol
Caption: were obtained to explore the potential regulation of DNA methylation on gene expression (Table **1**)  DEG-CpGsSLC11A1FANCGCCND1ALKBH2CDK5RAP1CDO1HMBSNTHL1FXNKIF23PLOD3GLRX3RAD51ATP6V1C1PUS1FANCIXRCC2P4HA3ATP6V1C2CYP27B1UBE2TPRIM2PALB2HYAL2POLA1ALOX12BCYP4B1SCARA5CCNB1REP15RTEL1ABCE1POLD1TMPRSS6RFWD3FANCBFANCAPLOD1COL7A1DNA2FANCMPPEF1DOHHMMP1CYP26B1PPATBRIP1FANCEYARS2BRCA1

Paper: PMC10644585
